Paper: PMC12860001
Gene lists read by software from the paper's tables and supplementary files (Rummagene). Names were converted to human gene symbols, whatever the organism studied; row order is not kept.

Column: 12974_2025_Article_3673.nxml-Table_1-Marker
Genes (5): CD163, PTPRC, CCR2, CD68, CX3CR1
